Paper: PMC12902299
Gene lists read by software from the paper's tables and supplementary files (Rummagene). Names were converted to human gene symbols, whatever the organism studied; row order is not kept.

Column: Table1.xlsx-Sheet1-Gene_Target
Genes (68): ACLY ACTB AEBP1 ALDOA ANXA2 BGN CALR CLSTN1 CLU CSPG4 CTSA CTSB CTSZ DAG1 EEF1A1 EEF2 ENO3 FABP4 FASN FLNA FN1 FSTL1 FUCA1 GAPDH GPC1 GSTP1 H1-4 HSP90AA1 HSP90AB1 HSP90B1 HSPA5 HSPA8 HSPG2 HTRA1 ITIH5 LAMA5 LAMB1 LDHA LGALS1 LGALS3BP LGMN LPL NID1 NME1 NUCB2 NUCLEOLIN PCOLCE PGK1 PKM PLBD2 PLOD1 PPIA PPIB PRDX1 PSAP PXDN QSOX1 SPP1 THBS1 TIMP1 TINAGL1 TKT TNXB TUBA1B TUBB1 UBC VIM YWHAZ
